Paper: PMC11301934 (part 2 of 4)
Gene lists read by software from the paper's tables and supplementary files (Rummagene). Names were converted to human gene symbols, whatever the organism studied; row order is not kept.

Column: 12864_2024_10574_MOESM6_ESM.xlsx-CHH_P_Genes-Gene_Symbol
Genes (7): CRX, VAX1, SMARCA2, NUDT14, IFT43, FBRSL1, EXOC3

Column: 12864_2024_10574_MOESM9_ESM.xlsx-Exons-Gene_Symbol
Genes (917): JOSD2, FAM110C, GDF7, FRRS1L, CA5B, TDRD9, CLDN11, CTF1, SLC6A8, TNFSF9, SYNGAP1, CACNA1A, ATP2B2, HES2, KLF6, MICAL3, TBC1D16, SLC22A23, GPKOW, ATXN2, ATP2B3, MYO18B, ADCY4, MYLK4, SMTN, ADSS1, RELCH, SLC22A7, ANKRD63, COG8, ZNF524, IRX1, WFS1, KCNN4, CIMAP2, CACNG1, WWC3, ASCL1, ZNF205, USP20, SLC60A1, SPRN, XG, ATP12A, ATP4B, SLC9A3, GABRE, SPSB1, NFASC, FBXO42, ZSWIM9, SH3BP5, VWF, PGRMC1, TRMT1, ANGPT2, GRM4, LEMD2, CSGALNACT1, KIF1A, TRPM2, ADAM32, MATN2, EVC, SLC35E1, ABTB3, MEIG1, COL15A1, SCARF2, RASL11A, KRT2, KCNA1, KCNK13, PTGDR, SLC9A8, PITX1, DNAH1, PCBP1, MOGAT3, CCDC22, HOXD11, KIF24, FAM124A, SYNE2, DYNC1H1, GARIN5A, PLA2G4D, TNNI2, MYPN, DIPK1C, TNNT2, TRAF7, DTX4, ASAP3, MEST, WNT6, SORBS2, PAPSS2, LRRC36, ERC2, ARHGEF10, MAPK8IP2, DLEU7, SLC5A7, RCAN3, CRCT1, TXNRD2, ST6GALNAC2, KLF7, AEBP2, SCN4A, SYT3, CASZ1, LIPE, PLCB1, FRS3, TRIM44, RPS6KA2, IFT122, SRPK3, GDNF, MTMR7, SLC20A2, WDR13, EVA1B, ARHGAP4, ACSL4, ELF4, BEX2, CACNA1F, CD24, LCN9, PTCRA, REPIN1, ARHGEF7, CMC4, CCDC110, PCDH7, GAL3ST2, SLC22A3, AK7, KCNK10, PTH1R, LEPR, COL6A5, PPARGC1B, RASEF, ZFHX3, SLC6A20, SLMAP, MCF2L, NOTCH3, CARD9, PPP2R5E, TMEM266, RPL39, HIF3A, PRPF40B, MYLK2, LMTK3, KDSR, PTCHD1, ADAMTS1, ASIC1, NOS3, TRIOBP, SOWAHA, RNF135, LRRC42, GJD4, MTCP1, SUSD4, EPS8L2, CKLF, TNNI1, CHST2, AIFM3, ADCY1, TMEM150B, TMEM164, IRS2, ADAMTSL4, TRIM52, RBSN, IGSF9B, EEF1D, ADAMTS4, CYP24A1, FBXO39, HOXA2, CPSF7, WDR72, RNF113A, BCR, FCRLB, GPC4, CCSAP, KIAA1671, SND1, SUMF2, DYNLT3, BCAP31, NKRF, DOP1B, ASCC2, MOSPD2, ONECUT2, CDHR5, LOXL1, PEAK1, FAM171A2, EXOG, HEPACAM2, SEC16A, MAFG, UBE2H, CADPS, LTBP4, SEMA6A, ZNF511, ANKRD35, PGLYRP1, MYOD1, MAZ, SCARF1, DES, IGBP1, NOP14, HOXA7, PCDH17, DAP, KLHL13, NALF1, PIK3R2, PNPLA7, TULP4, SEMA5B, KCNQ5, GCC1, FAM78A, GDI1, HNRNPUL1, THBD, CDH15, TBL1XR1, TNK1, SIRAL2, SEMA4D, NR0B1, SOCS3, IL4I1, SKA1, GPR152, TUBA1A, CYTH3, FOXM1, PARVB, AHI1, PROB1, TFR2, SEC61A2, ITGB7, TNFRSF6B, MLPH, COL17A1, PANX2, RASL10A, EXOC3L4, TMEM91, RAB11FIP1, ADCY8, EXOC2, MLLT6, MATN4, ARPC5L, WHRN, RYR1, MMUT, NDEL1, USP36, EPM2A, FAM149A, GRIK5, ZNF503, IL1R1, GOLGA7B, TBXT, CFAP65, PTPRN2, SYT8, RADIL, LATS2, DLG3, SEZ6L, RNASET2, ING1, PIWIL4, MCRIP2, KMT2B, CYP1B1, GNA11, CEP164, FKBP6, CCDC61, ACAD8, HDAC4, ENTREP2, MAFB, FGD1, TCF15, DEPDC5, CCDC120, SIGLEC15, ARHGAP36, ABCD1, DLGAP1, USP49, PPP1R3F, H2AC6, KL, MAP6D1, CORO1B, CTNND2, PML, ANKRD40, TTC7B, RILPL2, ERFE, ACP2, LTBP3, EPOR, CAVIN2, ASIC2, MYH14, TMC8, LAGE3, ADCY6, KPTN, TM6SF1, SORCS2, HOXB9, TMLHE, BCL9L, ZC3H12D, FGF3, SUMF1, HOXC13, DACT1, ZDHHC9, ALOX5, SLC2A11, HSPA12A, DYRK2, GP9, TRAF1, GABRA5, PDZRN3, CELA3B, VGLL2, SLC49A3, NRDE2, IQANK1, FRMD5, ADRA1D, DAAM2, SLC27A5, POLD1, MTA2, MAB21L1, TLX1, GAA, CNMD, ZNF771, LCA5, NHLRC1, SHANK1, SOX11, DZIP1, SH3RF3, GRB10, RUNX1, MEF2C, NR1D1, VMA21, POU2AF2, LZTS2, AKAP13, HDAC6, HAS1, IRX2, DENND11, LRRC74B, SOD3, SNX12, TAMALIN, SAXO1, TNRC18, FZD8, AQP5, DOCK2, ZNF385D, RIBC1, NPAS3, RAB15, DIO3, ABHD17A, KCNAB2, LHX9, PNPLA6, GNAS, PES1, ZYX, STK24, UBXN11, LRFN1, MAEA, NAALADL1, EN1, DRC11L, DCHS1, RSPH6A, NRN1, GPR62, PIPOX, TTYH1, PRR5, EVI5L, NDUFB11, EEIG1, RSPO1, ASB10, BHLHE22, RNF207, SULF2, SLIT1, SACK1B, HTRA4, ANKRD13B, SPI1, NCOR2, TNXB, SYN1, SEZ6L2, IRX5, RIMS1, CHL1, TFDP1, SNX8, MAMLD1, DTX1, ALDH1A3, TGFBRAP1, RAB35, SNX17, SLC12A5, KCNK4, ARHGEF4, CASTOR2, PROCA1, CRYBG1, ZBTB45, SPRED3, CCDC177, LRRN4, TRPV4, TMPRSS2, AZU1, TMTC2, GALR2, ZNF777, MED25, NLRP6, MAGEL2, TRIM26, PRSS22, BRSK1, INVS, ZC3H12C, DMRTA2, NKX6-2, SHANK2, CHPF2, SLC22A17, PCF11, POU4F1, PAXIP1, SMAD7, NECTIN1, LAMA5, SPIB, ENTR1, NKPD1, THRA, FRMD4B, MTHFD2L, GLIPR1L1, GPAT2, TOM1L2, AGO2, SASH1, DND1, PTPRS, KCNA6, JMJD1C, CLCF1, CLUH, SEL1L, SLC25A42, HHIPL1, ASPSCR1, RELB, KCNT1, TMCC2, ANKRD53, EGFL8, AMH, PGAP6, GCK, MAP2K2, CNBP, GPR31, APC2, NMRAL1, GATA5, TRPM5, MYH10, TMEM132E, CHCHD6, EXOSC10, KCNK3, HOXC6, ACOT7, DOCK6, MYO16, CRTC3, TRMT10B, B3GAT1, COPZ2, ESYT2, FABP7, ASZ1, TMEM240, DPYS, PLXNA1, ANGPT4, STX11, ZNF710, PRKCG, SPATA4, PHLPP1, GSE1, PCDHGA3, CDYL, FBN3, CACNG8, TLN1, DHDH, LRRC71, GATA3, TCF20, UPK3A, BEST1, RRAGA, DOCK11, ZNF821, EPM2AIP1, CLEC14A, MAP3K4, SPON2, TMX3, VSIG10L, USP40, EGFL7, RASGRP1, HOXA5, MBNL3, PRKCA, TRIM15, GREB1L, INPP4B, PHLDB1, RASD1, ATP6V0C, ACTN1, LRRC24, IRGQ, SERPINB4, TSPAN32, TLN2, SMAD9, APLF, DDX25, DIP2C, EDEM2, CSNK2A2, RENBP, KCNG2, FOXF2, FMN2, KLF15, LRTM2, FUZ, LRRTM1, KIAA0319, FOXN3, ADGRA1, WNT8B, ATXN7L3, PIGR, MEAK7, TCFL5, RAI1, EPHB6, INTS1, SMC1A, C17orf113, TP53I11, MPP3, GAL3ST3, ZFYVE28, NPTX1, PIK3C2B, RAB33A, KBTBD11, AJM1, CDH7, FCMR, NSMF, RCOR2, PPP1R12C, PLEC, RBM20, RTN4RL2, NAGS, MBNL2, UBE2D2, FASN, DCLK2, DOCK4, ZBED3, MYPOP, SERPINB1, ASRGL1, ARMH1, USP35, EEF1A2, BEST2, IGF2, INAVA, SPHKAP, KLHL40, BCAS1, TRIM3, SRC, PRDM15, EGFR, INSRR, ITGAD, DNM1, TRAF4, MNT, PCTP, H2AC21, JADE3, SPAG5, WDR44, MYORG, SH3GL3, SHROOM1, SLC9A7, COL27A1, BAZ2A, TBL3, ALDH3A1, BCLAF3, MAP3K11, TGIF2, DCLK3, RRP8, PLXNB1, SHANK3, ARHGEF19, MLXIPL, BAG1, VWA5B1, SIPA1L1, ZNF775, SH3BP4, SPPL2B, EML3, TEX12, NKX2-4, KANK3, ACAP3, TRABD, KLF3, AGBL1, MLIP, HLX, CSRNP3, GSN, PCDHAC2, BEND7, GPRC5C, TAGLN2, PKDCC, KLF16, IDUA, ABCA7, MKRN3, VAT1, EPN1, KCNE5, RNF152, TRIL, F8, MID1IP1, KIF14, ATAT1, VAV2, DDX1, TAP1, GDF6, CDX1, ASCL2, NRK, PLEKHH3, MFSD2B, ST8SIA2, PLA2R1, CERS1, CPEB4, ACVR1C, SUV39H1, CLEC18C, CCDC182, NOTCH4, RFC2, AMN, WNT7B, SLC9A1, ZNF516, PROZ, ISM1, CDH3, NUDT16L1, MSANTD1, CACNG4, SCPEP1, ASPM, CBLN4, EVX2, PNCK, NOC2L, MYBPC2, GTPBP6, CHRDL1, GJA3, ARHGAP1, PSD3, SGSM2, MFHAS1, ARHGEF25, ARVCF, HSD11B1L, PTPRH, F2RL2, MXRA8, TACC1, HOXB8, CABP1, ADAMTS19, SLC29A4, TENT5B, LANCL3, TNFSF13B, SMARCAL1, PLXNB2, VASN, ZCCHC12, MMP7, ARHGEF15, GATA4, URGCP, FAM120C, SCN1B, ZNF618, SRGAP3, KCNN3, DYRK1B, ADGRL1, SOX15, CELSR1, NRXN2, MBD2, CCDC88B, SPTBN4, CPNE6, GPR101, RAPGEF5, DCDC2C, NAP1L5, ZNF469, HSPA1A, SNED1, ARHGEF2, OPLAH, UNC5C, PITPNM2, RAB9B, TRIM72, ADGRA2, LAT2, CATSPER2, GAREM2, FZD9, SOX9, ADRB1, MAPK15, IRF2BPL, GLI2, TPRG1L, SLC22A8, CLDN14, IGFBP3, AKTIP, FAM222A, CHM, SMARCD3, LENG9, TMC6, IL17F, SLC39A11, SPSB4, PCOLCE, ASB18, MAML2, UBAP1L, ARX, IRF2, TBC1D25, CCDC85C, COL9A2, FUNDC2, EIF1AX, TTLL8, MID2, SH2D3C, ATP10A, OR5C1, DNLZ, PACS2, CHD5, FAM20A, ZBTB12, GPR107, TECTA, LRBA, BCORL1, ZKSCAN2, IRS4, NR2F1, PVRIG, MAGED2, SCAP, MAP3K15, VPS18, MXRA5, TMEM129, NR4A3, IGDCC4, OTUD7A, DEPTOR, MARCKS, NUB1, MCM9, ADRA2C, FGF13, GTF2H4, MAPK8IP3, ANKH, SACK1F, RBFOX3, MLC1, OSBPL6, PTF1A, COL18A1, MMP15, GATA2, FBXO9, CLDN12, NNAT, CFAP90, ARHGAP31, CAMK4, ZIC3, CACNG2, RTN2, ANKS3, ZNF839, FBXL17, NTSR1, MYO1C, SHROOM2, PLP2, NAPB, SHH, ACADS, M1AP, SARDH, PLEKHG1, PIH1D1, LONRF3, ANAPC2, PHKA2, SKOR2, GPM6B

Column: 12864_2024_10574_MOESM9_ESM.xlsx-Exons_15_Diff_Meth-Gene_Symbol
Genes (399): STK24, GRM4, ACADS, IRGQ, LAGE3, CASZ1, MMP7, PITPNM2, HAS1, TRIM52, RTN4RL2, SPIB, ANGPT2, KLF15, KCNT1, PHLPP1, PLEKHH3, FUZ, TLN2, PPP1R3F, PTPRS, CKLF, SLC22A7, MKRN3, CTNND2, NKRF, DOP1B, RRP8, DOCK2, ACTR3B, UNC5C, VSIG10L, PCDHGA3, SRC, VWF, FBN3, IL1R1, AIFM3, CCDC85C, TOM1L2, SUSD4, CELSR1, RPS6KA2, FAM222A, CERS1, SEC16A, APLF, SPON2, SEZ6L2, RAB33A, SMAD9, F2RL2, RASL11A, GRIK5, TBXT, INPP4B, DLEU7, KIF24, SKOR2, ZNF839, MYLK2, ABCA7, PRDM15, PLCB1, NSMF, LRRC74B, TMEM164, PHKA2, USP36, SLC22A17, PGLYRP1, BRSK1, ACTN1, NAP1L5, NLRP6, PLA2G4D, DRC11L, CHST2, FASN, RAPGEF5, KIF1A, DND1, MED25, CLDN12, NAPB, HEPACAM2, CLEC18C, PTPRN2, PRKCA, FABP7, MAB21L1, TEX12, PIK3C2B, GAREM2, DCLK2, SEMA4D, CRTC3, PANX2, MLLT6, AHI1, SCAP, SLC22A8, NRN1, TM6SF1, TDRD9, IL17F, DLG3, MEIG1, ZFYVE28, HOXA2, AGBL1, USP20, MCF2L, DNM1, LRRC71, GDNF, MEAK7, TRMT1, PRPF40B, EXOSC10, ANAPC2, OR5C1, SLC27A5, HSPA12A, HNRNPUL1, COL17A1, RNASET2, INTS1, ABCD1, TNXB, PRR5, MAP3K4, PPP1R12C, KCNQ5, DYNC1H1, DTX1, GPAT2, UBAP1L, NAALADL1, PHLDB1, MAML2, TRAF7, JOSD2, DEPTOR, EVA1B, NOC2L, TP53I11, DDX1, LRRC24, SOX15, LAMA5, NFASC, PVRIG, CD24, GAL3ST2, KDSR, CFAP90, MATN2, LCN9, ZC3H12D, LRFN1, MAGED2, CCDC120, RAB11FIP1, AJM1, GPR152, TRMT10B, PCTP, PIPOX, MLC1, ARHGEF10, POU4F1, PES1, SLC6A8, GATA2, KCNE5, DZIP1, FMN2, SCPEP1, TMEM150B, DYRK1B, SCN4A, EEIG1, TMC6, HOXB9, MAMLD1, RFC2, KIF14, IRF2BPL, SH2D3C, WDR13, CHM, TRAF4, POLD1, ATP12A, JADE3, EGFL8, ANKRD40, SCARF2, CHPF2, MTA2, BCORL1, EDEM2, ZNF618, KCNK4, MAPK8IP2, TGFBRAP1, IGDCC4, GPR107, SPI1, PAXIP1, TLN1, NOS3, ADGRA2, GSE1, JMJD1C, ZNF511, CPNE6, WNT7B, ACP2, VWA5B1, ELF4, SLC39A11, WDR72, RILPL2, TTYH1, GSN, FRS3, NOP14, FCRLB, MEST, SIPA1L1, LMTK3, AKTIP, PNPLA6, EGFL7, SPPL2B, SLC29A4, LENG9, ZNF710, SNX17, CATSPER2, OPLAH, WFS1, GPRC5C, EPN1, ONECUT2, RASEF, FAM78A, FAM149A, HLX, TRIM15, ACOT7, MTCP1, TSPAN32, RSPO1, LAT2, NR4A3, RBM20, FOXN3, MAPK15, SPAG5, ARMH1, INVS, PEAK1, CEP164, BCL9L, ADRA2C, MTHFD2L, LCA5, CCDC61, SLMAP, MOGAT3, SACK1F, ZNF205, NRK, EPS8L2, HSD11B1L, CDHR5, SND1, ANKRD53, NHLRC1, ZKSCAN2, ACAP3, SEZ6L, ISM1, SYT3, TULP4, RCOR2, FBXO42, CMC4, SHANK2, TCF20, MMP15, FGF13, TBL1XR1, ZNF503, CACNG4, SYNE2, ADAM32, CDH7, AZU1, CABP1, SHROOM1, EPOR, SRPK3, COL27A1, CSRNP3, PTCHD1, LTBP4, BEST2, MYPN, IGFBP3, ATXN7L3, ARHGAP1, CYP24A1, LRTM2, SHANK1, EPM2AIP1, CNBP, MYLK4, THBD, FBXO39, FBXO9, SLC22A23, TAGLN2, PIWIL4, MAP3K15, TRAF1, ATP2B3, CFAP65, IRF2, GAA, PARVB, NRDE2, TNFSF9, AK7, MAGEL2, TTC7B, GREB1L, ARVCF, ITGAD, ST6GALNAC2, SLC49A3, IDUA, CCDC88B, ARHGEF25, DNAH1, TAP1, PRKCG, CCDC110, ARHGEF7, GNA11, APC2, ASCC2, CACNG1, MAFG, TFR2, ASAP3, MAZ, SPRN, KRT2, LRBA, ASPSCR1, RENBP, AMH, DACT1, FCMR, TMX3, FAM120C, IFT122, GCC1, MYO1C, CELA3B, RASGRP1, SEL1L, PACS2, ATAT1, TMEM132E, SMAD7, LTBP3, MNT, EML3, FAM20A, CCDC22, SLIT1, AKAP13, CLEC14A, M1AP, B3GAT1, CACNA1A, FAM171A2, GPR31, SUMF1, CCSAP, PLEC, CACNG8, DCDC2C, FBXL17

Column: 12864_2024_10574_MOESM9_ESM.xlsx-Promoters-Gene_Symbol
Genes (535): PHF10, MAP3K15, GMPPA, AKT1, LYNX1, LRFN3, NAP1L5, DST, IFT25, TDRD3, CLIC3, ARHGEF25, SLC23A2, HRH4, HMGN5, FBXL17, CBLN1, KCNK13, ACSL4, FGFRL1, SACK1B, FAM171A1, LONRF3, TMEM164, ZBED3, SEC61A2, ARHGAP21, NWD2, PPM1A, FAM163B, KCNH8, MYBPC2, GSE1, TIGD5, AUTS2, LRRC55, ZMYND19, MBD1, SPSB1, RIBC1, HIC1, PGK1, NXPH3, PDIA3, SLIT2, MBOAT2, ZNF75D, NDUFA1, FLYWCH2, ZDHHC15, TUSC3, IL9R, MNMIP1, ELF4, STK32C, CAMK4, GBX1, ASZ1, RNASE1, IGFBP3, NCALD, FGD5, FOXN3, TAFA5, B3GAT1, HOXA2, WFS1, ASTE1, HOXA5, TTC3, FUT7, SLC25A53, SORBS3, PIM2, DGKK, ZDHHC9, BORCS6, FGF13, PRR5, DAAM2, TBXT, LRRC36, LIN54, IL17F, PMPCA, TSPEAR, MAP6D1, NRK, WWC3, GPR31, HDAC6, KCNIP1, NUPR2, GLB1L3, SNX16, SACK1F, LIPG, ADGRG5, TMEM121, NDRG1, TRIM28, CKLF, DENND11, MAB21L1, NOBOX, SERPINA11, GABRE, GMDS, CTBP2, KCTD19, SELENOO, ZNF821, ST3GAL1, THOC7, SLC35E1, SPATA4, TTLL8, MTCP1, DIO3, TNNT3, LRRC1, PRKAG1, RTN2, ARAF, SLC41A3, KIAA0319, ZNF618, HOXB6, LAMA5, MB21D2, VARS2, LAGE3, PAK4, PCBP2, FANCB, FTO, EPOR, VMA21, SLC37A2, LIG1, MCRIP2, S1PR1, PEG10, ZNF385D, KNL1, NNAT, SH3GL3, STAG2, PDF, ADAM32, SOWAHD, HCFC1, PTPRN2, IGBP1, TMEM200B, PBX3, KLF7, MFSD2B, ARL6IP1, PROCA1, KLHL13, FOXQ1, CADM4, MAFA, ERC2, EGLN1, MAZ, GPR101, NKPD1, ADNP2, EN1, LPIN2, GABRQ, PDHA1, RNF135, PLCXD2, MRC2, GLT8D2, GAS7, RIMKLB, SNX25, MEST, DYNLT3, CIC, TENT4A, STX11, KLHL14, BCR, BUB1, PTPRCAP, DNASE1L1, POU2AF2, NOX4, C1GALT1, DNMT3B, KCNA6, MLH1, SYK, PC, MEIS3, ADA, FGF3, ERCC6L, DLEU7, KLF11, NALF2, MTA2, GAB3, CBLN4, ABR, DYRK2, TMEM170B, CSNK2A2, NAXE, MBNL3, CLASRP, NUB1, DCDC2C, KDSR, CBLN2, TNNT1, FMN2, SOCS3, GDI1, NETO1, XKR4, UVSSA, FAM131A, ADSS1, CACNA1F, TGIF2, ARID1A, SPIB, TOP1MT, VPS13C, PCDH17, B4GALT5, ZCCHC12, RPL39, GLIPR1L1, SYT16, VSTM2A, NFIA, ACTN4, CYTH3, ETV6, ZNF853, VPREB3, PLCB1, SLMAP, NUGGC, H2BC21, PARD6B, HOXB7, TFAP2A, ACOT7, UPK3A, CACNA1C, SOAT1, MAMLD1, PHF21B, PDGFA, KCNE5, PDE10A, KLF16, ZFAND3, AOX1, DOCK11, TBL1XR1, PDZD4, PALS1, ASCL1, CLCF1, ST8SIA2, AHI1, F2RL2, FAM78B, SNTG2, RPH3AL, FAM193A, NCOR2, DOK7, ZNF831, CNKSR2, SLITRK2, TPRG1L, AGO2, PIGN, PAH, SNAP91, BCORL1, RAI14, ZACN, STK24, TTYH1, AJM1, TMEM187, SLCO6A1, NR5A2, RALGDS, TOX3, HEYL, TPRG1, RPS6KA2, MKRN3, NFYB, INSYN2A, SGPP1, FADS3, SIRT5, P3H1, RNF144B, GPATCH4, NSUN2, SASH3, AGAP1, KIF14, POU6F1, TMEM178A, SIRAL2, RPS6KA6, ESRP2, ASIC2, ZIC3, BEND7, IL10RA, YAP1, INPP5B, FHIP2B, CXCL2, ARSA, COL15A1, AK1, LPCAT1, NFIX, MATN4, DPYSL3, KIF16B, PTCHD1, LIPE, TWIST1, CENPQ, OTUD5, PSMD3, LMO3, IL4I1, FGD1, SCN1B, NAPSA, KCNN4, EIF4G1, SACK1H, ATXN2, SLC29A4, EML1, MGLL, UBXN2B, IGSF6, TRAF1, RPGRIP1L, SLC60A1, FAM217A, ARHGEF7, MYPOP, STK26, SUMF2, RSPO4, LCAT, OFD1, TUB, MAGED2, SGCE, CNDP2, TRERF1, XRCC2, SMC1A, WDR44, WDR13, GLRB, PTAFR, SERPINB6, IKZF1, APOBEC2, QDPR, PAPOLB, CLDN4, GABRA5, RBM10, RAB9B, TCF20, DDX25, CLRN2, SLC16A2, HEXB, DNAL1, HEY1, FBXO39, CYP26B1, ZNF70, COL6A5, COL9A2, MFAP1, SLC10A3, ILK, EBF3, BCAP31, KDM2B, PAPSS2, P4HA2, SCP2, DAP, ADGRG6, PIN4, KIAA0930, FLYWCH1, LRRC42, IRS4, CHCHD5, GMPR, PEX10, CHKA, SLC18A3, PIM1, SERPIND1, GPLD1, SLC25A2, SENP6, TMTC4, EEF1D, TSSK2, CMC4, DZIP1, RBPMS2, CPEB2, HSPA1L, ATXN10, ARHGEF2, ATP13A3, CHMP5, SLC75A1, ATXN7L3, MOB2, SSNA1, CDHR3, ZNF596, CDK18, ATP2B3, PKP3, POU2AF1, AFF2, PRDM11, CYTH1, EN2, ERCC3, JPH1, MAD2L1, DPP6, AFDN, GNAS, BLM, OR14A16, ACHE, URGCP, SRD5A1, RNF152, LCN10, ITIH5, PLEKHG4, FAM3A, TCF15, EHBP1L1, MAPK15, LY86, MSL3, TMCC2, MEX3D, THRB, KCNH1, NKX6-2, ZDHHC3, PNCK, KCNG1, HMOX2, BRCC3, HMX3, BEND6, DUOXA1, CDYL, SLC5A7, EXOG, GPC4, DPYS, RAMP1, WIF1, FABP7, ABCD1, FIZ1, FOXO3, RASD1, ATP12A, RIN3, CDH7, RARG, IQANK1, ZNF839, NKX2-2, COL16A1, FBXW12, CYS1, SEC23B, PLEC, TFDP1, TMLHE, LAT2, CDC42BPA, INSIG1, NEDD4L, DPEP1, EIF1AX, SLC6A8, ZNF777, SASH1, ENTR1, BCLAF3, CFAP43, CDK16, TCFL5, UNC5D, ADAMTSL4, SYF2, BHLHA15, PGGHG, TDRD6, F8, EVL

Column: 12864_2024_10574_MOESM9_ESM.xlsx-Promoters_15_Diff_Meth-Gene_Symbol
Genes (228): HRH4, ARSA, ZNF853, MEST, TMTC4, MTCP1, SLC75A1, MAB21L1, SYF2, TMEM164, CYS1, ARHGEF25, CACNA1C, MYBPC2, COL16A1, SLC37A2, ESRP2, RPGRIP1L, ARL6IP1, LY86, FOXN3, IL9R, HEYL, IL4I1, SERPINA11, BRCC3, ATP13A3, IKZF1, EPOR, LCN10, HOXB6, ERCC3, KCNE5, EVL, JPH1, SNTG2, CHCHD5, POU6F1, FABP7, GAS7, CLRN2, DOK7, FGF13, KLF16, DCDC2C, ZNF596, NEDD4L, MNMIP1, QDPR, EN2, FAM217A, CXCL2, KCNN4, DLEU7, TDRD3, NAXE, CHKA, AHI1, PCBP2, GMPPA, LAT2, PAK4, PIM1, LIN54, ZDHHC3, CLIC3, RAI14, FLYWCH2, SSNA1, FGFRL1, ABCD1, OR14A16, NKX2-2, ADNP2, ACOT7, MAZ, PGGHG, NXPH3, CBLN2, FUT7, FBXL17, GPR101, SYK, ATP12A, PHF10, NAPSA, SERPIND1, PTAFR, AKT1, GNAS, TMEM187, CDH7, SLC6A8, TBL1XR1, MFAP1, TTYH1, NOX4, RAMP1, BEND6, SLMAP, FLYWCH1, TRAF1, TNNT3, RNASE1, NUGGC, MLH1, GPATCH4, TNNT1, AGAP1, UBXN2B, MKRN3, ZNF831, PC, RNF144B, GPC4, LPIN2, ADGRG5, WFS1, STK24, MAMLD1, DZIP1, ADA, SEC23B, IL10RA, NKPD1, CLDN4, NCALD, ACTN4, AOX1, WDR13, CDHR3, ELF4, ASTE1, MAGED2, NCOR2, AJM1, HCFC1, CTBP2, PRR5, F2RL2, FBXO39, GPLD1, ZMYND19, MOB2, ILK, MAP3K15, KNL1, IGFBP3, SERPINB6, IL17F, GLT8D2, CYTH1, SNX25, HIC1, FAM163B, LRFN3, C1GALT1, B4GALT5, TTC3, ADAM32, NRK, PDIA3, HEXB, GBX1, LCAT, SCP2, CADM4, SLCO6A1, CACNA1F, SELENOO, ADGRG6, NAP1L5, SPIB, DPEP1, BCORL1, PARD6B, BCAP31, CDK16, ZNF618, S1PR1, TPRG1, FTO, UVSSA, CNDP2, TWIST1, RIN3, TSSK2, SLITRK2, APOBEC2, MTA2, DNAL1, RPH3AL, ATXN7L3, PEG10, PALS1, IRS4, VPREB3, HOXA2, HEY1, BLM, BUB1, PTCHD1, EIF1AX, CKLF, KDSR, TOX3, KLF11, CAMK4, TUB, MEX3D, COL15A1, LAGE3, TMEM200B, DGKK, RPS6KA6, GMPR, GMDS, CMC4, ZNF839, STAG2, SLC41A3, CDYL, MAPK15, AUTS2, INPP5B, IGSF6, SLC25A2, GAB3
